Paper: PMC10800954
Source: Rummagene, which extracts columns of genes from supplementary tables. Genes are given as human symbols even where the study used another organism, and not in the table's order.

Column: Table2.XLSX-Supplementary_Table_2_SNVIndels-Gene
Genes (109): ACTA1, AGTR1, ALG6, AMT, ANKRD11, AR, ARID1B, ASXL2, BAZ2B, CASR, CC2D2A, CCBE1, CDKL5, CEP290, CHD3, COL11A2, COL1A1, COL1A2, COL2A1, CREBBP, CYP27B1, DHFR, DNM1L, DYM, DYNC2H1, ERCC5, FGD1, FGF12, FGFR2, FGFR3, FLNA, FLNB, FLNC, FOXG1, GATAD2B, GDF1, GNAO1, GP1BA, HCN4, HRAS, IGHMBP2, IRF6, KCNB1, KCNQ2, KCNT1, KDM2B, KDM5B, KIF7, KMT2D, KRAS, LTBP2, LZTR1, MECP2, MTM1, MYH3, MYH7, NAXE, NEK9, NEXN, NF1, NIPBL, NKX2-5, NPRL3, PACS2, PCDH19, PEX6, PEX7, PIEZO2, PKHD1, PLA2G6, PPM1D, PPOX, PRF1, PROC, PRRT2, PSMD12, PTPN11, RASA1, RBM8A, RRAGC, RUNX2, SBDS, SCN2A, SCN3A, SF3B4, SHOC2, SLC26A2, SLC37A4, SMAD3, SOS1, SRD5A3, STIM1, STXBP1, STXBP2, SURF1, SYNJ1, TCF4, TCOF1, TK2, TMEM218, TPM2, TSC2, TSEN54, TUBA1A, TUBB2A, WDR35, WNT5A, ZC4H2, ZEB2

Column: Table2.XLSX-Supplementary_Table_2_CNVs-Gene
Genes (7): DMD, EHMT1, FBN1, GNAO1, NPHP1, RUNX1, SON

Column: Table3.XLSX-Supplementary_Table_3_SNVIndels-Gene
Genes (31): ABCA4, ALG13, ARSA, ASNS, BRWD3, CCND2, COL2A1, DAG1, EFTUD2, F8, FAT4, FKRP, GNAS, HSD17B3, JAK3, KCNQ2, KIF1B, KIF26B, MAP2K4, MRTFA, MTM1, MYBPC3, PARN, PBX1, RARS2, RYR1, SEC61A1, SLIT1, SOX13, TLN2, VARS2
